Paper: PMC11372589
Source: Rummagene, which extracts columns of genes from supplementary tables. Genes are given as human symbols even where the study used another organism, and not in the table's order.

Column: BLOODA_ADV-2023-012016-mmc1.pdf-3-Candidate_protein_Gene_name
Genes (6): HPSE, LGALS1, MMP1, PDIA6, S100A6, SERPINH1

Column: BLOODA_ADV-2023-012016-mmc1.pdf-5-DIAPH1
Genes (9): CD63, CTSC, EIF4G1, HSP90AB1, PSMD11, RAB32, RAB4A, SLC25A2, VAMP8

Column: BLOODA_ADV-2023-012016-mmc2.xlsx-Table_S3-Unnamed_2
Genes (1934): A1BG, A2M, AARS1, ABCB6, ABCC4, ABCD1, ABCE1, ABCF1, ABHD10, ABHD11, ABHD14B, ABHD16A, ABI1, ABLIM1, ABLIM3, ABRACL, ABRAXAS2, ACAA1, ACAA2, ACAD9, ACADM, ACADS, ACADSB, ACADVL, ACAT1, ACAT2, ACBD3, ACLY, ACO1, ACO2, ACOT7, ACOT9, ACOX1, ACP1, ACSL4, ACSL5, ACSS1, ACTB, ACTBL2, ACTC1, ACTG1, ACTN1, ACTN4, ACTR1A, ACTR2, ACTR3, ADAM10, ADCY6, ADD1, ADD3, ADH5, ADISSP, ADSL, AFG3L2, AFM, AGFG1, AGL, AGPS, AGT, AHCY, AHCYL2, AHSA1, AHSG, AHSP, AIDA, AIF1, AIFM1, AIMP1, AIP, AK1, AK2, AK3, AKAP19, AKR1A1, AKR1B1, AKR7A2, AKT2, ALAD, ALDH16A1, ALDH18A1, ALDH1A1, ALDH1B1, ALDH4A1, ALDH6A1, ALDH9A1, ALDOA, ALDOC, ALOX12, AMBP, AMPD2, ANGPT1, ANK1, ANKS1A, ANO10, ANO6, ANP32A, ANXA1, ANXA11, ANXA2, ANXA3, ANXA4, ANXA5, ANXA6, ANXA7, AP1B1, AP1G1, AP1M1, AP1S2, AP2A1, AP2B1, AP2M1, AP3B1, AP3D1, AP3M1, APCS, APEH, APLP2, APMAP, APOA1, APOA2, APOA4, APOB, APOBR, APOC1, APOC2, APOC3, APOD, APOE, APOOL, APP, APPL1, APPL2, APRT, ARAP1, ARCN1, ARF1, ARF4, ARF5, ARF6, ARFGEF1, ARFGEF2, ARFIP1, ARHGAP1, ARHGAP10, ARHGAP17, ARHGAP18, ARHGAP21, ARHGAP4, ARHGAP45, ARHGAP6, ARHGDIA, ARHGDIB, ARHGEF1, ARHGEF12, ARHGEF2, ARHGEF7, ARL1, ARL3, ARL6IP5, ARL8B, ARMC8, ARMCX3, ARPC1A, ARPC1B, ARPC2, ARPC3, ARPC4, ARPC5, ARRB1, ASAH1, ASAP1, ASAP2, ASL, ASMTL, ATAD3A, ATE1, ATG3, ATIC, ATL1, ATL3, ATOX1, ATP1A1, ATP1B3, ATP2A2, ATP2A3, ATP2C1, ATP5F1A, ATP5F1B, ATP5F1C, ATP5F1D, ATP5ME, ATP5MF, ATP5MG, ATP5PB, ATP5PD, ATP5PF, ATP5PO, ATP6V0A1, ATP6V0D1, ATP6V1A, ATP6V1B2, ATP6V1E1, ATP6V1G1, ATP6V1H, ATP8A1, ATXN10, AZGP1, B2M, BAG5, BAG6, BANF1, BANK1, BASP1, BAX, BCAP29, BCAP31, BCKDK, BCL2L13, BET1, BICD2, BID, BIN2, BKGD, BLMH, BLVRA, BLVRB, BOLA2, BPGM, BPNT1, BRK1, BROX, BSDC1, BSG, BTF3L4, BTK, BZW2, C1QB, C1QBP, C1QC, C1S, C1orf116, C1orf198, C2CD2L, C3, C4A, C4B, C4BPA, C5, C6, C8B, CA1, CA13, CA2, CAB39, CACYBP, CAD, CALCOCO1, CALD1, CALML5, CALR, CALU, CAMK1, CAMK2D, CAND1, CANX, CAP1, CAPN1, CAPNS1, CAPZA1, CAPZA2, CAPZB, CARHSP1, CARMIL1, CARS1, CASP14, CASP3, CASP6, CASS4, CAST, CAT, CAVIN2, CBL, CBR1, CCDC43, CCDC47, CCDC6, CCN2, CCNY, CCS, CCT2, CCT3, CCT4, CCT5, CCT6A, CCT7, CCT8, CD109, CD151, CD226, CD2AP, CD36, CD40LG, CD46, CD47, CD63, CD82, CD84, CD9, CD99, CDC37, CDC42, CDC42BPB, CDC50A, CDK11A, CDK5RAP3, CDS2, CDV3, CELF2, CEP170, CERS2, CES1, CFB, CFH, CFHR1, CFI, CFL1, CHCHD3, CHD8, CHKB, CHMP4A, CHMP4B, CHMP6, CHORDC1, CIRBP, CKAP5, CKB, CLASP1, CLCC1, CLCN3, CLEC11A, CLEC1B, CLIC1, CLIC4, CLINT1, CLIP1, CLIP2, CLTA, CLTB, CLTC, CLU, CMIP, CMPK1, CMTM5, CMTM6, CNDP2, CNN2, CNP, CNPY2, CNPY3, CNST, COASY, COG3, COMT, COPA, COPB1, COPB2, COPE, COPG1, COPG2, COPS2, COPS3, COPS4, COPS5, COPS6, COPS7A, COPS7B, COPS8, COPZ1, CORO1A, CORO1B, CORO1C, COTL1, COX4I1, COX5A, COX5B, COX6C, COX7A2, COXFA4, CP, CPNE1, CPNE3, CPPED1, CPT1A, CPT2, CPXM1, CRACD, CRAT, CRK, CRKL, CRLF3, CRYL1, CRYZ, CS, CSE1L, CSK, CSNK2A1, CSNK2A2, CSNK2B, CSRP1, CSTA, CSTB, CTDSPL, CTPS1, CTSA, CTSC, CTSD, CTSG, CTSW, CTTN, CUL2, CUL3, CUTA, CYB561D2, CYB5B, CYB5R1, CYB5R3, CYC1, CYCS, CYFIP1, CYFIP2, CYRIB, CYTH2, CZIB, DAAM1, DAB2, DAG1, DAP, DAPP1, DARS1, DBI, DBN1, DBNL, DBT, DCD, DCTD, DCTN1, DCTN2, DCTN3, DCTN4, DCTN6, DCUN1D1, DDAH2, DDB1, DDOST, DDT, DDX1, DDX19A, DDX3X, DDX6, DECR1, DENND3, DENR, DERA, DGKA, DGKG, DHCR7, DHRS4, DHRS7, DHX29, DIABLO, DIAPH1, DLAT, DLD, DLGAP4, DLST, DMTN, DNAJA1, DNAJA2, DNAJB11, DNAJB6, DNAJC10, DNAJC3, DNM1, DNM1L, DNM2, DNM3, DNPH1, DOCK10, DOCK11, DOCK5, DOCK8, DOK1, DOK2, DOK3, DPP3, DPYSL2, DSC1, DSG1, DSP, DSTN, DTD1, DTYMK, DUSP22, DUSP3, DYNC1H1, DYNC1I2, DYNC1LI1, DYNLL1, EBP, ECE1, ECH1, ECHDC1, ECHS1, ECM1, ECPAS, EEA1, EEF1A1, EEF1B2, EEF1D, EEF1E1, EEF1G, EEF2, EFHD2, EFNB1, EGF, EHBP1L1, EHD1, EHD3, EHD4, EIF1, EIF1AY, EIF2A, EIF2B1, EIF2B2, EIF2B3, EIF2S1, EIF2S2, EIF2S3, EIF3A, EIF3B, EIF3C, EIF3D, EIF3E, EIF3F, EIF3G, EIF3H, EIF3I, EIF3J, EIF3K, EIF3L, EIF3M, EIF4A1, EIF4A2, EIF4B, EIF4E, EIF4G1, EIF4G2, EIF4G3, EIF4H, EIF5, EIF5A, EIF6, ELMO1, ELOC, ELOVL7, EMC1, EMC2, EMD, EMILIN1, EML2, EML4, ENDOD1, ENO1, ENO2, ENOPH1, ENPP4, ENSA, EPB41, EPB41L3, EPB42, EPDR1, EPHX2, EPN1, EPRS1, EPS15, EPS15L1, ERAP1, ERBIN, ERGIC1, ERLIN2, ERO1A, ERP29, ERP44, ESAM, ESD, ESYT1, ESYT2, ETF1, ETFA, ETFB, ETHE1, EXOC2, EXOC4, EXOC5, EXOC8, EZR, F11R, F12, F13A1, F2, F5, F8A1, F9, FABP5, FAF2, FAH, FAM114A2, FAM120A, FAM162A, FAM177A1, FAM234A, FAM3C, FARSA, FARSB, FASN, FCER1G, FCGR2A, FDPS, FDXR, FECH, FERMT3, FES, FGA, FGB, FGD3, FGFR1OP2, FGG, FH, FHIP2A, FHL1, FHOD1, FKBP15, FKBP1A, FKBP2, FKBP3, FKBP4, FKBP5, FLII, FLNA, FLNC, FLOT1, FLOT2, FN1, FN3K, FN3KRP, FNBP1L, FNTA, FRMD4B, FSTL1, FTH1, FTL, FUT8, FXR1, FYB1, FYCO1, G3BP1, G3BP2, G6PD, GALNT1, GALNT2, GANAB, GAPDH, GAPVD1, GART, GAS2L1, GATM, GBE1, GBF1, GC, GCA, GCLM, GCN1, GDI1, GDI2, GET3, GFPT1, GFUS, GGCT, GGH, GIT1, GK, GLB1, GLG1, GLO1, GLOD4, GLRX3, GLS, GLTP, GLUD1, GMFB, GMFG, GMPPA, GMPPB, GMPR, GMPR2, GNA13, GNAI2, GNAQ, GNAS, GNAZ, GNB1, GNB2, GNB4, GNB5, GNG11, GOLGA2, GOLGA3, GOLGB1, GORASP2, GOT1, GOT2, GP1BA, GP1BB, GP5, GP6, GP9, GPD1L, GPD2, GPI, GPS1, GPX1, GPX4, GPX7, GRAP2, GRB2, GRHPR, GRIPAP1, GRK2, GRK6, GRPEL1, GSK3B, GSN, GSPT1, GSR, GSS, GSTK1, GSTM1, GSTM2, GSTM3, GSTM4, GSTO1, GSTP1, GSTT1, GTPBP2, GUCY1A1, GUCY1B1, GUSB, GYG1, H1-2, H1-5, H2AC14, H2BC13, H3-7, H4C1, HADH, HADHA, HADHB, HAGH, HARS1, HBA1, HBB, HBD, HBG1, HBG2, HBM, HCLS1, HDAC6, HDGF, HDHD2, HDLBP, HEBP1, HEBP2, HECTD3, HGS, HIBADH, HIBCH, HINT1, HINT2, HK1, HLA-A, HLA-B, HLA-C, HLA-E, HM13, HMGB1, HMGB2, HMGCL, HNRNPA1, HNRNPA2B1, HNRNPA3, HNRNPDL, HNRNPF, HNRNPH1, HNRNPK, HOOK3, HP, HPCAL1, HPR, HPRT1, HPSE, HPX, HRG, HSD17B10, HSD17B12, HSD17B4, HSP90AA1, HSP90AB1, HSP90B1, HSPA1B, HSPA4, HSPA5, HSPA8, HSPA9, HSPB1, HSPD1, HSPE1, HSPH1, HTT, HUWE1, HYOU1, IARS2, ICAM2, IDE, IDH1, IDH2, IDH3A, IFT25, IGF2BP2, IGL, IGLL5, IKBKG, ILK, IMMT, IMPA1, IMPDH2, INF2, INPP4B, INPP5A, INPP5B, INPP5D, INPPL1, IPO5, IPO7, IPO9, IQGAP1, IQGAP2, IRAG1, IRAG2, IRAK4, ISOC1, IST1, ITGA2, ITGA2B, ITGA5, ITGA6, ITGB1, ITGB3, ITGB5, ITIH1, ITIH2, ITIH4, ITPR1, ITPR2, ITPRID2, ITSN2, IVD, JAGN1, JAK3, JAM3, KALRN, KARS1, KGD4, KIAA0513, KIF13B, KIF2A, KIF5B, KLC1, KLKB1, KNG1, KPNA1, KPNA3, KPNA4, KPNB1, KRAS, KRT6B, KSR1, KTN1, LACRT, LAMB1, LAMC1, LAMP1, LAMP2, LAMTOR1, LAMTOR2, LAMTOR3, LAMTOR5, LANCL1, LAP3, LARS1, LASP1, LAT, LCP1, LCP2, LDHA, LDHB, LDLRAP1, LETM1, LGALS1, LGALS3BP, LGALSL, LHFPL2, LIMA1, LIMD2, LIMS1, LMAN1, LMAN2, LMNA, LMNB1, LOC102724197, LONP1, LPCAT3, LPP, LRBA, LRG1, LRPPRC, LRRC32, LRRC47, LRRC59, LRRC8D, LRRFIP1, LRRFIP2, LSM1, LSP1, LTA4H, LTBP1, LTF, LUM, LXN, LY6G6F, LYN, LYPLA1, LYPLA2, LYPLAL1, LZIC, M6PR, MACF1, MADD, MAGED2, MAGT1, MAN2A1, MAN2B1, MANF, MAOB, MAP1A, MAP1B, MAP2K2, MAP2K3, MAP3K5, MAP4, MAP4K2, MAPK1, MAPK14, MAPKAPK2, MAPKAPK3, MAPRE1, MAPRE2, MAT2A, MAVS, MBLAC2, MBNL1, MBOAT2, MBP, MCFD2, MCTS1, MCU, MDH1, MDH2, ME1, ME2, MEAK7, MEMO1, MESD, METAP2, MFF, MFN2, MFSD6, MGLL, MICAL1, MICU1, MICU2, MIF, MINDY1, MLEC, MMP1, MMRN1, MOB1A, MOB4, MOGS, MON2, MOSPD2, MPI, MPO, MPP1, MPRIP, MPST, MSN, MSRA, MT-CO2, MT-CO3, MTAP, MTCH2, MTDH, MTHFD1, MTM1, MTMR12, MTPN, MTSS1, MTURN, MVP, MYCBP, MYCBP2, MYCT1, MYDGF, MYH10, MYH14, MYH7B, MYH9, MYL12A, MYL3, MYL4, MYL6, MYL9, MYLK, MYO18A, MYO1C, MYO5A, MYO9B, NAA10, NACA, NAE1, NAGK, NAMPT, NANS, NAP1L1, NAP1L4, NAPA, NAPG, NAPRT, NBEAL2, NCK2, NCKAP1, NCKAP1L, NCKIPSD, NCSTN, NDUFA10, NDUFA13, NDUFA5, NDUFA6, NDUFA8, NDUFA9, NDUFAB1, NDUFB10, NDUFB5, NDUFB7, NDUFB8, NDUFB9, NDUFS1, NDUFS2, NDUFS3, NDUFS6, NDUFS7, NDUFV1, NDUFV2, NEK7, NENF, NEXN, NFKB1, NHERF1, NHLRC2, NIBAN1, NID1, NID2, NIPSNAP2, NIPSNAP3A, NIT1, NIT2, NLRX1, NME1, NME2, NMT1, NNT, NPEPPS, NPL, NPLOC4, NQO2, NRBP1, NRDC, NSF, NSFL1C, NT5C3A, NUCB1, NUCB2, NUCLEOLIN, NUDC, NUDT3, NUDT5, NUMB, NUTF2, OCIAD1, OGDH, OLA1, OPA1, OPLAH, OPTN, ORAI1, ORM1, ORM2, ORMDL3, OSBP, OSBP2, OSBPL3, OSBPL8, OSTF1, OTUB1, OXCT1, OXR1, OXSR1, P2RX1, P3H1, P4HB, PA2G4, PABPC1, PACS1, PACSIN2, PAFAH1B1, PAFAH1B2, PAICS, PAIP1, PAK2, PANX1, PARD3, PARK7, PARVB, PAWR, PBDC1, PCBP1, PCBP2, PCCA, PCMT1, PCSK6, PCYOX1L, PDAP1, PDCD10, PDCD6, PDCD6IP, PDE2A, PDE3A, PDE5A, PDHA1, PDHB, PDIA3, PDIA4, PDIA5, PDIA6, PDK1, PDLIM1, PDLIM5, PDLIM7, PDXDC1, PDZK1IP1, PEA15, PEBP1, PECAM1, PEF1, PEPD, PF4, PF4V1, PFAS, PFDN1, PFDN2, PFDN5, PFDN6, PFKL, PFKP, PFN1, PGAM1, PGD, PGK1, PGLS, PGM1, PGM2, PGP, PGRMC1, PGRMC2, PHB1, PHB2, PHGDH, PHPT1, PI4KA, PICALM, PIGR, PIK3CB, PIK3CG, PIK3R1, PIK3R6, PIN1, PIP, PIP4K2A, PIP4K2B, PIP4K2C, PIP5K1C, PITHD1, PITPNA, PITPNB, PITPNM2, PITRM1, PKHD1L1, PKM, PKN1, PKN2, PLA2G4A, PLAA, PLCB2, PLCG2, PLEC, PLEK, PLEKHO2, PLG, PLIN3, PLP2, PLPBP, PLS3, PLXDC2, PLXNA4, PLXNB2, PMVK, PNKD, PNP, PON1, PON2, POTEJ, PPA1, PPA2, PPBP, PPCS, PPIA, PPIB, PPID, PPIF, PPM1A, PPM1F, PPM1L, PPME1, PPP1CA, PPP1CB, PPP1CC, PPP1R12A, PPP1R12C, PPP1R14A, PPP1R7, PPP1R9B, PPP2CA, PPP2R1A, PPP2R2A, PPP2R5A, PPP3CA, PPP3R1, PPP5C, PPP6C, PPP6R1, PPP6R3, PPT1, PRDX1, PRDX2, PRDX3, PRDX4, PRDX5, PRDX6, PREP, PRKAA1, PRKAB2, PRKACA, PRKACB, PRKAR1A, PRKAR1B, PRKAR2A, PRKAR2B, PRKCA, PRKCB, PRKCD, PRKCQ, PRKCSH, PRKG1, PRMT5, PRNP, PROS1, PROSER2, PRPS1, PRPS2, PRPSAP1, PRPSAP2, PRRC1, PRTFDC1, PRTN3, PRUNE1, PRUNE2, PSAP, PSMA1, PSMA2, PSMA3, PSMA4, PSMA5, PSMA6, PSMA7, PSMB1, PSMB10, PSMB2, PSMB3, PSMB4, PSMB5, PSMB6, PSMB7, PSMB8, PSMB9, PSMC1, PSMC2, PSMC3, PSMC4, PSMC5, PSMC6, PSMD1, PSMD10, PSMD11, PSMD12, PSMD13, PSMD14, PSMD2, PSMD3, PSMD4, PSMD5, PSMD6, PSMD7, PSMD9, PSME1, PSME2, PSMF1, PSTPIP2, PTBP1, PTGES3, PTGR1, PTGS1, PTK2, PTK2B, PTMA, PTP4A2, PTPA, PTPN1, PTPN11, PTPN12, PTPN18, PTPN23, PTPN6, PTPN7, PTPRA, PTPRC, PTPRJ, PURA, PYGB, PYGL, PYM1, PZP, QDPR, QSOX1, RAB10, RAB11A, RAB11B, RAB11FIP3, RAB14, RAB18, RAB1A, RAB1B, RAB21, RAB27B, RAB2A, RAB2B, RAB30, RAB32, RAB35, RAB37, RAB38, RAB3C, RAB3GAP1, RAB3GAP2, RAB4A, RAB4B, RAB5A, RAB5B, RAB5C, RAB6A, RAB6B, RAB7A, RAB8A, RAB8B, RABGAP1, RAC1, RAC2, RAD23A, RAD23B, RALA, RALB, RAN, RANBP1, RAP1B, RAP1GAP2, RAP1GDS1, RAP2B, RARRES2, RARS1, RASA1, RASA3, RASGRP2, RBX1, RCN2, RDH11, RDX, REEP5, RELCH, RENBP, REPS2, RER1, RGCC, RGPD4, RGS10, RGS18, RGS6, RHEB, RHOA, RHOC, RHOF, RHOG, RIMOC1, RIN3, RIPOR3, RMDN1, RNASEL, RNASET2, RNH1, RNPEP, ROCK1, ROCK2, RP2, RPIA, RPLP2, RPN1, RPN2, RPS12, RPS21, RPS6KA1, RPSA, RRAS, RRBP1, RSU1, RTCB, RTN1, RTN2, RTN3, RTN4, RTRAF, RUFY1, RUVBL1, RUVBL2, S100A4, S100A6, S100A7, S100A8, S100A9, S100P, SACM1L, SAMD14, SAMD9, SAMM50, SAR1A, SBSN, SCAMP2, SCAMP3, SCARF1, SCCPDH, SCFD1, SCP2, SCPEP1, SCRN1, SCYL2, SDF2L1, SDHA, SDHB, SEC11A, SEC13, SEC14L5, SEC22B, SEC23A, SEC23IP, SEC24C, SEC24D, SEC31A, SELENBP1, SELENOT, SELP, SEMA4D, SEPTIN11, SEPTIN2, SEPTIN5, SEPTIN6, SEPTIN7, SEPTIN9, SERBP1, SERPINA1, SERPINA3, SERPINA4, SERPINA6, SERPINB1, SERPINB3, SERPINB6, SERPINB9, SERPINC1, SERPIND1, SERPINE1, SERPINE2, SERPINF1, SERPINF2, SERPING1, SERPINH1, SET, SFN, SFXN1, SFXN3, SGO2, SGTA, SH3BGRL, SH3BGRL2, SH3BGRL3, SH3GL1, SH3GLB1, SH3GLB2, SH3PXD2A, SH3PXD2B, SHMT1, SHMT2, SHROOM3, SIAE, SKAP2, SKIC8, SKP1, SLA2, SLAIN2, SLC16A3, SLC25A1, SLC25A11, SLC25A15, SLC25A24, SLC25A3, SLC25A5, SLC25A6, SLC27A4, SLC2A1, SLC2A3, SLC3A2, SLC44A1, SLC44A2, SLC4A1, SLC9A1, SLC9A9, SLFN14, SLK, SLMAP, SMAD9, SMAP1, SMIM1, SMS, SMTN, SMYD3, SNAP23, SNAP29, SNCA, SND1, SNTB1, SNX12, SNX17, SNX2, SNX3, SNX4, SNX5, SNX6, SNX9, SOD1, SOD2, SORD, SORT1, SPAG9, SPARC, SPCS2, SPCS3, SPECC1, SPTA1, SPTAN1, SPTB, SPTBN1, SPTLC1, SPTLC2, SQOR, SQSTM1, SRC, SRGN, SRI, SRM, SRPRA, SRPRB, SSBP1, SSR1, SSR4, ST13, ST3GAL6, ST6GAL1, STAM, STAMBP, STAT1, STAT3, STAT5A, STAT5B, STEAP3, STIM1, STING1, STIP1, STK10, STK24, STK38, STK39, STK4, STMN1, STOM, STOML2, STON2, STRAP, STRN, STRN3, STT3A, STT3B, STX11, STX12, STX4, STX7, STXBP1, STXBP2, STXBP3, STXBP5, SUCLA2, SUCLG1, SUCLG2, SUGT1, SULT1A1, SULT1A4, SUMF2, SUMO2, SURF4, SUSD1, SVIL, SYK, SYNCRIP, SYTL4, TACC1, TACC3, TAGLN2, TALDO1, TANGO2, TAOK1, TAOK3, TAP1, TARS1, TBC1D10B, TBC1D13, TBC1D15, TBC1D23, TBC1D5, TBC1D9B, TBCA, TBCB, TBK1, TBL2, TBXAS1, TC2N, TCP1, TDRP, TEC, TECR, TESC, TEX264, TF, TFG, TFRC, TGFB1, TGFB1I1, TGFBI, TGOLN2, THBS1, TIMM44, TIMM9, TIMP1, TIMP3, TIPRL, TJP2, TKFC, TKT, TLN1, TLN2, TM9SF2, TM9SF3, TM9SF4, TMED10, TMED2, TMED3, TMED4, TMED5, TMED7, TMED8, TMED9, TMEM165, TMEM40, TMEM41B, TMEM43, TMEM63A, TMOD3, TMSB10, TMSB4X, TMT1A, TMX1, TMX3, TNIK, TNPO1, TNS1, TOLLIP, TOM1L2, TOMM22, TOMM70, TOR1A, TOR1AIP2, TOR4A, TPD52, TPD52L2, TPI1, TPM1, TPM3, TPM4, TPP1, TPP2, TPST2, TPT1, TRAP1, TRAPPC3, TREML1, TRIM25, TRIM58, TRIP10, TRPC6, TSC22D4, TSG101, TSN, TSNAX, TSPAN15, TSPAN33, TSPAN9, TSPO, TST, TTC1, TTC27, TTK, TTLL12, TTR, TTYH3, TUBA1B, TUBA1C, TUBA4A, TUBA8, TUBB, TUBB1, TUBB4B, TUBB6, TUBB8, TUBG2, TUFM, TWF2, TXN, TXNDC12, TXNDC17, TXNDC5, TXNL1, TXNRD1, TXNRD2, TYMP, UACA, UBA1, UBA3, UBA5, UBA52, UBA6, UBA7, UBAP2L, UBASH3B, UBE2F, UBE2H, UBE2J1, UBE2K, UBE2L3, UBE2M, UBE2N, UBE2O, UBE2V1, UBE2V2, UBE3C, UBL4A, UBQLN1, UBR1, UBR4, UCHL3, UFC1, UFL1, UFM1, UGGT1, UGP2, UMAD1, UMPS, UNC13D, UNC45A, UPF1, UQCR10, UQCRB, UQCRC1, UQCRC2, UQCRFS1, UQCRQ, UROD, USO1, USP14, USP15, USP24, USP4, USP47, USP5, USP7, USP9X, UTRN, UXS1, VAMP3, VAMP7, VAMP8, VAPA, VAPB, VARS1, VASP, VAV1, VBP1, VCL, VCP, VCPIP1, VDAC1, VDAC2, VDAC3, VEGFC, VIL1, VIM, VIPAS39, VIRMA, VPS13A, VPS13C, VPS25, VPS26B, VPS28, VPS29, VPS33B, VPS35, VPS37A, VPS37B, VPS45, VPS4A, VPS4B, VPS52, VSIR, VTA1, VTI1B, VTN, VWA5A, VWF, WARS1, WAS, WASF1, WASF2, WASF3, WASHC2C, WBP2, WDFY1, WDR1, WDR11, WDR44, WIPF1, WIPI2, WNK1, XIRP2, XPNPEP1, XPO1, XPO7, XYLT2, YARS1, YES1, YOD1, YWHAB, YWHAE, YWHAG, YWHAH, YWHAQ, YWHAZ, ZC3HAV1, ZMPSTE24, ZNF185, ZW10, ZYX, ZZEF1

Column: BLOODA_ADV-2023-012016-mmc2.xlsx-Table_S4-Unnamed_2
Genes (1309): A1BG, A2M, AARS1, ABCC4, ABCF1, ABHD10, ABHD11, ABHD14B, ABHD16A, ABI1, ABRACL, ACADM, ACADSB, ACADVL, ACAT2, ACBD3, ACLY, ACO1, ACO2, ACOT7, ACOX1, ACP1, ACSL4, ACSL5, ACSS1, ACTB, ACTBL2, ACTC1, ACTG1, ACTN1, ACTN4, ACTR1A, ACTR2, ACTR3, ADAM10, ADCY6, ADD1, ADD3, ADH5, ADSL, AGPS, AHCY, AHCYL2, AHSA1, AHSG, AIFM1, AIMP1, AIP, AK1, AK2, AK3, AKAP19, AKR1A1, AKR7A2, ALAD, ALDH16A1, ALDH1A1, ALDH9A1, ALDOA, ALDOC, ALOX12, AMPD2, ANGPT1, ANK1, ANO6, ANXA1, ANXA11, ANXA2, ANXA3, ANXA4, ANXA5, ANXA6, ANXA7, AP1B1, AP1G1, AP1M1, AP1S2, AP2A1, AP2B1, AP2M1, AP3B1, AP3D1, APEH, APLP2, APP, APPL1, APPL2, APRT, ARAP1, ARCN1, ARF1, ARF4, ARF6, ARFGEF1, ARFIP1, ARHGAP1, ARHGAP18, ARHGAP45, ARHGAP6, ARHGDIA, ARHGDIB, ARHGEF12, ARL1, ARL6IP5, ARL8B, ARPC1B, ARPC2, ARPC3, ARPC4, ARPC5, ARRB1, ASAH1, ASAP1, ASAP2, ASL, ATE1, ATG3, ATIC, ATL1, ATL3, ATP1A1, ATP1B3, ATP2A2, ATP2A3, ATP2C1, ATP5F1A, ATP5F1B, ATP5F1C, ATP5F1D, ATP5MF, ATP5MG, ATP5PB, ATP5PD, ATP5PF, ATP5PO, ATP6V0A1, ATP6V0D1, ATP6V1A, ATP6V1B2, ATP6V1E1, ATP6V1G1, ATP6V1H, ATP8A1, B2M, BAG5, BANF1, BAX, BCAP31, BICD2, BID, BIN2, BKGD, BLMH, BLVRA, BLVRB, BRK1, BROX, BSG, BTK, C1QBP, C1orf116, C1orf198, C3, C4A, CA1, CA13, CA2, CAB39, CACYBP, CAD, CALCOCO1, CALD1, CALR, CALU, CAMK1, CAND1, CANX, CAP1, CAPN1, CAPNS1, CAPZA1, CAPZA2, CAPZB, CARS1, CASP3, CASP6, CASS4, CAST, CAT, CAVIN2, CBR1, CCDC6, CCS, CCT2, CCT3, CCT4, CCT5, CCT6A, CCT7, CCT8, CD109, CD226, CD2AP, CD36, CD40LG, CD47, CD63, CD82, CD84, CD9, CD99, CDC37, CDC42, CDC42BPB, CDC50A, CDS2, CDV3, CELF2, CERS2, CFB, CFH, CFL1, CHCHD3, CHD8, CHMP4A, CHMP4B, CHMP6, CIRBP, CKAP5, CLEC1B, CLIC1, CLIC4, CLINT1, CLIP1, CLIP2, CLTA, CLTB, CLTC, CLU, CMIP, CMPK1, CMTM5, CNDP2, CNN2, CNP, CNPY2, CNST, COPA, COPB1, COPB2, COPE, COPG1, COPG2, COPS2, COPS3, COPS4, COPS5, COPS7A, COPS8, COPZ1, CORO1A, CORO1B, CORO1C, COTL1, COX4I1, COX5A, COX5B, COX6C, COX7A2, COXFA4, CP, CPNE1, CPNE3, CPPED1, CPT1A, CRACD, CRKL, CRLF3, CS, CSE1L, CSK, CSNK2A1, CSNK2B, CSRP1, CSTB, CTSA, CTSC, CTSD, CTSW, CTTN, CUL2, CUTA, CYB5B, CYB5R1, CYB5R3, CYC1, CYFIP1, CYRIB, CZIB, DAAM1, DAB2, DAG1, DAP, DAPP1, DARS1, DBI, DBN1, DBNL, DCD, DCTN1, DCTN2, DCUN1D1, DDAH2, DDB1, DDOST, DDT, DDX3X, DDX6, DECR1, DENND3, DENR, DERA, DHCR7, DHRS7, DIABLO, DIAPH1, DLD, DLST, DMTN, DNAJA1, DNAJA2, DNAJB11, DNM1, DNM1L, DNM2, DOCK10, DOK1, DOK2, DOK3, DPP3, DPYSL2, DSTN, DTYMK, DUSP3, DYNC1H1, DYNLL1, EBP, ECE1, ECH1, ECHS1, ECM1, EEA1, EEF1A1, EEF1B2, EEF1D, EEF1G, EEF2, EGF, EHD1, EHD3, EHD4, EIF1, EIF2S1, EIF2S2, EIF2S3, EIF3B, EIF3C, EIF3E, EIF3F, EIF3G, EIF3H, EIF3I, EIF3J, EIF3L, EIF4A1, EIF4B, EIF4E, EIF4G1, EIF4G2, EIF4H, EIF5, EIF5A, EIF6, ELOC, EMD, EMILIN1, EML2, ENDOD1, ENO1, ENO2, ENSA, EPB41, EPB41L3, EPHX2, EPRS1, EPS15, EPS15L1, ERAP1, ERBIN, ERP29, ERP44, ESAM, ESD, ESYT1, ESYT2, ETFA, ETFB, ETHE1, F11R, F13A1, F2, F5, FABP5, FAH, FAM114A2, FAM162A, FARSA, FARSB, FASN, FCER1G, FCGR2A, FDPS, FERMT3, FGA, FGB, FGD3, FGFR1OP2, FGG, FH, FHIP2A, FHL1, FHOD1, FKBP15, FKBP1A, FKBP3, FLII, FLNA, FLNC, FLOT1, FLOT2, FN1, FN3K, FN3KRP, FNBP1L, FSTL1, FTH1, FUT8, FYB1, G6PD, GANAB, GAPDH, GAPVD1, GBE1, GCA, GCLM, GDI1, GDI2, GET3, GGH, GIT1, GK, GLB1, GLO1, GLOD4, GLRX3, GLS, GLTP, GLUD1, GMFG, GMPPA, GMPPB, GMPR, GNA13, GNAI2, GNAQ, GNAS, GNAZ, GNB1, GNB2, GNB4, GNG11, GOLGA2, GORASP2, GOT1, GOT2, GP1BA, GP1BB, GP5, GP6, GP9, GPD2, GPI, GPS1, GPX1, GPX4, GRAP2, GRB2, GRHPR, GRIPAP1, GSN, GSPT1, GSR, GSS, GSTK1, GSTM1, GSTM2, GSTM3, GSTO1, GSTP1, GTPBP2, GUCY1A1, GUCY1B1, GYG1, H4C1, HADH, HADHA, HADHB, HAGH, HARS1, HCLS1, HDGF, HDHD2, HGS, HIBADH, HIBCH, HINT1, HINT2, HK1, HLA-A, HLA-B, HLA-C, HM13, HNRNPF, HNRNPK, HOOK3, HP, HPCAL1, HPRT1, HPSE, HPX, HRG, HSD17B10, HSD17B12, HSD17B4, HSP90AA1, HSP90AB1, HSP90B1, HSPA1B, HSPA4, HSPA5, HSPA8, HSPA9, HSPB1, HSPD1, HSPE1, HSPH1, HYOU1, ICAM2, IDH1, IDH2, IDH3A, IGF2BP2, IGL, IKBKG, ILK, IMMT, IMPA1, IMPDH2, INF2, INPP4B, IPO5, IPO7, IQGAP2, IRAG1, IRAK4, ISOC1, IST1, ITGA2, ITGA2B, ITGA6, ITGB1, ITGB3, ITIH4, ITPR1, ITPR2, IVD, JAM3, KALRN, KARS1, KIAA0513, KIF2A, KIF5B, KLC1, KNG1, KPNA1, KPNA3, KPNB1, KRAS, KTN1, LAMC1, LAMP1, LAMTOR1, LAMTOR5, LAP3, LARS1, LASP1, LCP1, LCP2, LDHA, LDHB, LGALS1, LGALS3BP, LGALSL, LHFPL2, LIMA1, LIMS1, LMAN1, LMAN2, LMNA, LONP1, LPP, LRBA, LRPPRC, LRRC59, LRRFIP1, LRRFIP2, LTA4H, LTBP1, LTF, LXN, LY6G6F, LYN, LYPLA1, LYPLAL1, LZIC, M6PR, MACF1, MADD, MAGED2, MAN2A1, MANF, MAOB, MAP1A, MAP2K2, MAP2K3, MAP4, MAPK1, MAPK14, MAPKAPK2, MAPRE1, MAPRE2, MAVS, MBLAC2, MCTS1, MCU, MDH1, MDH2, ME1, ME2, MEMO1, MESD, MGLL, MICAL1, MIF, MINDY1, MLEC, MMP1, MMRN1, MOB1A, MOB4, MPI, MPRIP, MPST, MSN, MSRA, MT-CO2, MTAP, MTDH, MTHFD1, MTM1, MTMR12, MTPN, MTSS1, MVP, MYCBP, MYDGF, MYH14, MYH9, MYL12A, MYL6, MYL9, MYLK, MYO18A, MYO1C, NAA10, NACA, NAE1, NAP1L1, NAP1L4, NAPA, NAPG, NAPRT, NBEAL2, NCK2, NCKAP1, NCKAP1L, NCKIPSD, NDUFA10, NDUFA9, NDUFAB1, NDUFB9, NDUFS1, NDUFS6, NENF, NEXN, NHERF1, NHLRC2, NIBAN1, NID1, NID2, NIPSNAP3A, NLRX1, NME1, NME2, NMT1, NNT, NPEPPS, NPLOC4, NQO2, NRBP1, NSF, NSFL1C, NT5C3A, NUCB1, NUCB2, NUDC, NUDT3, NUDT5, NUTF2, OGDH, OLA1, OPA1, OPTN, ORM1, OSBP, OSTF1, OTUB1, OXCT1, OXR1, OXSR1, P4HB, PA2G4, PABPC1, PACS1, PACSIN2, PAFAH1B1, PAFAH1B2, PAICS, PAK2, PANX1, PARK7, PARVB, PAWR, PCBP1, PCBP2, PCMT1, PCSK6, PCYOX1L, PDAP1, PDCD10, PDCD6, PDCD6IP, PDE3A, PDE5A, PDHA1, PDHB, PDIA3, PDIA4, PDIA5, PDIA6, PDK1, PDLIM1, PDLIM5, PDLIM7, PEA15, PEBP1, PECAM1, PEF1, PEPD, PF4, PFDN1, PFDN5, PFDN6, PFKL, PFKP, PFN1, PGAM1, PGD, PGK1, PGLS, PGM1, PGM2, PGRMC1, PHB1, PHB2, PICALM, PIK3CB, PIK3R1, PIN1, PIP4K2A, PITPNB, PKHD1L1, PKM, PKN2, PLA2G4A, PLAA, PLCB2, PLCG2, PLEC, PLEK, PLEKHO2, PLG, PLIN3, PLPBP, PLS3, PLXDC2, PNP, POTEJ, PPA1, PPA2, PPBP, PPCS, PPIA, PPIB, PPIF, PPM1A, PPM1F, PPME1, PPP1CA, PPP1CB, PPP1CC, PPP1R12A, PPP1R7, PPP1R9B, PPP2CA, PPP2R1A, PPP2R2A, PPP3CA, PPP3R1, PPP5C, PPP6C, PPP6R1, PPP6R3, PRDX1, PRDX2, PRDX3, PRDX4, PRDX5, PRDX6, PREP, PRKAA1, PRKACA, PRKAR1A, PRKAR2B, PRKCA, PRKCB, PRKCD, PRKCQ, PRKCSH, PRKG1, PROS1, PRPS1, PRPSAP2, PRTFDC1, PRUNE1, PSAP, PSMA1, PSMA2, PSMA3, PSMA4, PSMA5, PSMA6, PSMA7, PSMB1, PSMB10, PSMB2, PSMB3, PSMB4, PSMB7, PSMB8, PSMB9, PSMC1, PSMC2, PSMC3, PSMC4, PSMC5, PSMC6, PSMD1, PSMD10, PSMD11, PSMD12, PSMD13, PSMD14, PSMD2, PSMD3, PSMD4, PSMD5, PSMD6, PSMD7, PSMD9, PSME1, PSME2, PSMF1, PSTPIP2, PTBP1, PTGES3, PTGS1, PTK2, PTP4A2, PTPA, PTPN1, PTPN11, PTPN12, PTPN6, PTPRC, PTPRJ, PYGB, PYGL, PYM1, QDPR, RAB10, RAB11A, RAB11FIP3, RAB14, RAB18, RAB1A, RAB1B, RAB21, RAB27B, RAB2A, RAB2B, RAB32, RAB35, RAB3GAP1, RAB3GAP2, RAB4A, RAB5B, RAB5C, RAB6A, RAB6B, RAB7A, RAB8A, RAB8B, RABGAP1, RAC1, RAC2, RAD23B, RALB, RAN, RANBP1, RAP1B, RAP1GAP2, RAP1GDS1, RAP2B, RARRES2, RARS1, RASA1, RASA3, RASGRP2, RDH11, RDX, RENBP, RER1, RGCC, RGS10, RGS18, RHEB, RHOA, RHOC, RHOG, RIMOC1, RNH1, ROCK1, ROCK2, RP2, RPLP2, RPN1, RPN2, RPS12, RPS6KA1, RPSA, RRAS, RRBP1, RSU1, RTCB, RTN1, RTN3, RTN4, RUFY1, RUVBL1, RUVBL2, S100A4, S100A6, S100A8, S100A9, SACM1L, SAR1A, SCAMP2, SCFD1, SCP2, SCYL2, SDF2L1, SDHA, SDHB, SEC11A, SEC13, SEC22B, SEC23A, SEC24C, SEC31A, SELP, SEMA4D, SEPTIN11, SEPTIN2, SEPTIN5, SEPTIN6, SEPTIN7, SEPTIN9, SERPINA1, SERPINA3, SERPINB1, SERPINB6, SERPINB9, SERPINC1, SERPINE1, SERPINE2, SERPINF1, SERPINH1, SFXN1, SFXN3, SGO2, SGTA, SH3BGRL, SH3BGRL2, SH3BGRL3, SH3GL1, SH3GLB1, SH3GLB2, SHMT2, SIAE, SKAP2, SKP1, SLA2, SLAIN2, SLC25A1, SLC25A11, SLC25A24, SLC25A3, SLC25A5, SLC25A6, SLC2A3, SLC44A1, SLC4A1, SLC9A1, SLC9A9, SLFN14, SLK, SLMAP, SMTN, SNAP23, SNAP29, SNCA, SND1, SNTB1, SNX12, SNX2, SNX3, SNX6, SNX9, SOD1, SOD2, SORT1, SPARC, SPCS2, SPECC1, SPTAN1, SPTBN1, SRC, SRGN, SRI, SSBP1, SSR1, SSR4, ST13, ST3GAL6, STAM, STAT1, STAT3, STAT5B, STEAP3, STIM1, STIP1, STK10, STK24, STK38, STK39, STK4, STOML2, STON2, STRAP, STRN, STRN3, STT3A, STT3B, STX11, STX7, STXBP2, STXBP3, STXBP5, SUCLG1, SUCLG2, SUGT1, SULT1A1, SULT1A4, SUMO2, SUSD1, SYK, SYNCRIP, SYTL4, TACC1, TAGLN2, TALDO1, TANGO2, TAOK1, TAOK3, TAP1, TARS1, TBC1D15, TBCA, TBCB, TBXAS1, TCP1, TDRP, TESC, TEX264, TF, TFG, TGFB1, TGFB1I1, TGOLN2, THBS1, TIMP1, TIPRL, TJP2, TKFC, TKT, TLN1, TLN2, TM9SF2, TM9SF3, TMED10, TMED2, TMED4, TMED8, TMED9, TMEM165, TMEM40, TMEM63A, TMOD3, TMSB4X, TMX1, TMX3, TNIK, TNPO1, TOLLIP, TOM1L2, TOMM22, TOMM70, TOR4A, TPD52, TPD52L2, TPI1, TPM1, TPM3, TPM4, TPP1, TPP2, TPST2, TPT1, TRAP1, TREML1, TRIM58, TRIP10, TRPC6, TSC22D4, TSG101, TSN, TSPAN33, TSPAN9, TST, TTLL12, TTR, TUBA1B, TUBA1C, TUBA4A, TUBA8, TUBB, TUBB1, TUBB4B, TUFM, TWF2, TXN, TXNDC12, TXNDC17, TXNDC5, TXNL1, TXNRD1, TYMP, UACA, UBA1, UBA5, UBA52, UBA6, UBA7, UBASH3B, UBE2H, UBE2J1, UBE2K, UBE2L3, UBE2M, UBE2N, UBE2O, UBE2V1, UBE2V2, UBE3C, UBL4A, UBR4, UCHL3, UFC1, UFM1, UGGT1, UGP2, UNC13D, UNC45A, UQCRB, UQCRC1, UQCRC2, UQCRFS1, UROD, USO1, USP14, USP15, USP47, USP5, USP9X, UTRN, VAMP3, VAMP7, VAMP8, VAPA, VAPB, VARS1, VASP, VAV1, VBP1, VCL, VCP, VDAC1, VDAC2, VDAC3, VIL1, VIM, VPS13A, VPS13C, VPS26B, VPS28, VPS35, VPS37B, VPS4B, VSIR, VTA1, VTI1B, VTN, VWA5A, VWF, WARS1, WAS, WASF2, WBP2, WDFY1, WDR1, WDR44, WIPF1, XPNPEP1, XPO1, XPO7, YARS1, YOD1, YWHAB, YWHAE, YWHAG, YWHAH, YWHAQ, YWHAZ, ZC3HAV1, ZMPSTE24, ZNF185, ZYX, ZZEF1
